Paper: PMC12128336 (part 2 of 7)
Source: Rummagene, which extracts columns of genes from supplementary tables. Genes are given as human symbols even where the study used another organism, and not in the table's order.

Column: 44342_2025_46_MOESM2_ESM.xlsx-Supp_Table2A-Unnamed_4
Genes (1746): A4GALT, AARD, AASDHPPT, ABCA3, ABCC9, ABCF1, ABHD11, ABHD12, ABHD15, ABHD3, ABLIM3, ABR, ABRACL, ABRAXAS1, ACAA1, ACAD10, ACADS, ACO2, ACP1, ACSL5, ACSS2, ACTA2, ACTC1, ACTL6A, ADAMTS10, ADAMTSL4, ADAP1, ADARB1, ADCY2, ADCY6, ADCY9, ADD1, ADGRB3, ADGRF5, ADGRL2, ADH5, ADIPOQ, ADISSP, ADSL, AFG3L2, AGO4, AGRN, AGTR1, AHCY, AHNAK, AIDA, AK5, AKAP13, AKT3, ALAS1, ALDH18A1, ALK, ALKBH2, ALMS1, ALPI, ALPK3, AMIGO2, AMN1, AMZ2, ANAPC16, ANAPC5, ANGPT1, ANGPTL1, ANGPTL7, ANKRD17, ANKRD35, ANKRD46, ANKRD49, ANKRD50, ANLN, ANO6, ANO9, ANPEP, ANXA5, ANXA6, AOPEP, AP1G2, AP1M2, AP2A1, AP2S1, AP3B2, APBB1, APH1A, APOBR, APOO, APTX, AR, ARAF, ARF1, ARF5, ARF6, ARFIP1, ARFIP2, ARHGAP10, ARHGAP17, ARHGAP21, ARHGAP24, ARHGAP25, ARHGAP27, ARHGAP29, ARHGAP30, ARHGAP32, ARHGAP45, ARHGEF17, ARHGEF18, ARHGEF25, ARHGEF26, ARID1B, ARID3B, ARL1, ARL10, ARL13B, ARL2BP, ARL6IP5, ARMCX3, ARNT2, ARPC2, AS3MT, ASB1, ASB2, ASCC2, ASH1L, ASIC1, ASL, ASNSD1, ASPM, ASTN1, ATF7, ATG12, ATG16L2, ATG3, ATG4D, ATG9A, ATP10B, ATP13A1, ATP1A1, ATP1B1, ATP2A2, ATP2B3, ATP2B4, ATP5F1A, ATP5F1D, ATP5F1E, ATP5IF1, ATP5MC2, ATP5MC3, ATP5MJ, ATP5PF, ATP6AP1, ATP6AP2, ATP6V0E1, ATP6V1G2, ATP8B2, ATRAID, ATRX, ATXN1L, ATXN2, ATXN2L, AUP1, AVIL, AZI2, B9D1, BAALC, BACE1, BAIAP2L1, BANF1, BBS10, BBX, BCAR1, BCL2L15, BCL9L, BDH1, BEX4, BHMT2, BIN2, BLK, BLM, BLOC1S1, BLOC1S6, BMERB1, BMI1, BMP1, BNIP1, BOD1, BOK, BPNT1, BPTF, BRCA1, BRD1, BRD3OS, BRD4, BRK1, BRMS1, BSN, BTC, BTF3, BTK, C11orf58, C12orf43, C12orf57, C17orf75, C19orf33, C19orf44, C1D, C1GALT1C1, C1QA, C1QTNF3, C1S, C1orf210, C1orf52, C3orf38, C3orf70, C6orf132, CA12, CA14, CACHD1, CACNA1H, CACNA2D1, CADM3, CADM4, CALML4, CAMK1, CAMK2G, CAMSAP3, CAPN15, CAPN2, CAPRIN2, CAPZA2, CARD11, CASP7, CASQ1, CAV1, CAVIN1, CAVIN3, CBL, CBLC, CBX3, CBX5, CCDC102A, CCDC59, CCDC69, CCDC71, CCDC8, CCL15, CCNB1IP1, CCNB2, CCNF, CCNH, CCT2, CD19, CD22, CD2AP, CD37, CD3E, CD3G, CD52, CD79B, CD8A, CD93, CD96, CDC123, CDC14A, CDC25C, CDC42BPB, CDC42BPG, CDC42SE2, CDC73, CDCA5, CDCA8, CDCP1, CDH17, CDIN1, CDK14, CDK5RAP2, CDKN1C, CEBPG, CELF1, CELF2, CELF4, CENPA, CENPN, CEP126, CEP44, CEP55, CERS5, CES1, CES2, CES3, CETN3, CFL1, CFL2, CGRRF1, CHD3, CHD4, CHD6, CHERP, CHIC1, CHN1, CHP2, CHPF2, CHRM2, CHRM3, CHRNB2, CHRNB4, CHST10, CHST15, CHTF18, CIBAR1, CIC, CINP, CIP2A, CISD3, CKAP5, CKS1B, CKS2, CLASP1, CLDN4, CLEC16A, CLEC17A, CLIP2, CLIP3, CLPTM1, CMTM5, CNGB1, CNIH1, CNNM2, CNOT3, CNOT8, CNOT9, CNR1, CNR2, COA3, COA5, COA6, COASY, COBL, COG6, COL15A1, COL21A1, COL4A2, COL5A2, COL6A1, COL6A3, COLGALT2, COMMD1, COMMD10, COMMD3, COMTD1, COPE, COPRS, COPS3, COPS5, COPS6, COPS9, COPZ2, COQ4, CORO1B, CORO2A, CORO6, CORO7, COX18, COX4I1, COX5B, COX6B1, COX6C, COX7A2, COX7B, COX7C, COXFA4, CPED1, CPLX2, CPSF1, CPTP, CR2, CRABP2, CRACDL, CRB3, CRBN, CREBBP, CRISPLD1, CRMP1, CRTAC1, CRTAP, CRYBA2, CRYBG3, CSDE1, CSF1R, CSGALNACT2, CSNK1G1, CSRNP1, CSRP1, CTAGE4, CTIF, CTNNA1, CTNNA2, CTSA, CTSD, CUBN, CUEDC1, CUTA, CWC15, CWH43, CXADR, CXCL13, CXCR1, CXCR2, CXCR6, CYB5R1, CYTH4, CYYR1, CZIB, DAB2IP, DACT3, DAD1, DAND5, DAP3, DARS1, DAZAP2, DBF4, DBI, DCAF7, DCHS1, DCLK1, DCUN1D5, DDHD2, DDOST, DDX21, DDX3Y, DDX42, DDX47, DEF6, DEFA6, DEPDC1, DES, DGKA, DGKB, DGKQ, DGUOK, DHRS11, DIAPH3, DIDO1, DIP2A, DIPK1B, DIXDC1, DLC1, DLG2, DLGAP4, DLGAP5, DMAC2L, DNAAF9, DNAJB5, DNAJB6, DNAJC16, DNAJC24, DNAJC5, DNAJC6, DNAJC8, DNAJC9, DNMT1, DOCK2, DOCK6, DOCK9, DOK4, DOK5, DPH2, DPH5, DPM3, DPP3, DPT, DPYSL3, DRP2, DSG2, DSTN, DTWD1, DTX3, DUS1L, DUSP11, DUSP14, DVL3, DYNC1I1, DYNC1LI1, DYNLT1, DYNLT3, DYRK4, DYSF, E2F1, E2F8, EAPP, ECM2, ECPAS, EDN3, EEF1A1, EEF1B2, EFEMP2, EFS, EGR3, EHD2, EHMT1, EID2B, EIF1AY, EIF3D, EIF3E, EIF4A1, EIF4A2, EIF4E, EIF5A, EIF5A2, ELAVL1, ELAVL3, ELOB, ELOC, ELOVL4, ELP6, EMC3, EMC4, EMCN, EML1, ENDOG, ENO2, ENOPH1, ENPP3, ENTPD1, EOGT, EPB41L4B, EPG5, EPHA10, EPHA5, EPHA7, EPM2A, EPN3, EPS8L2, EPSTI1, ERCC8, ERG, ERGIC3, ERLEC1, ESCO2, ESRRA, ESYT3, ETFA, ETV6, EVC, EVC2, EXO1, EXOC5, EXOSC1, EZH2, FABP1, FAM110B, FAM117A, FAM120C, FAM124A, FAM13B, FAM156A, FAM162A, FAM171B, FAM184A, FAM193B, FAM204A, FAM216A, FAM32A, FANCD2, FAT4, FAU, FAXC, FBLN1, FBLN2, FBXL19, FBXL2, FBXL22, FBXL6, FBXO10, FBXO22, FBXO27, FBXO32, FBXW2, FCER1G, FCGR1A, FCRL2, FCRL5, FCSK, FDCSP, FEN1, FERMT2, FEZ1, FGD3, FGF10, FGF13, FGF2, FGFR1OP2, FHL1, FHL3, FIBIN, FIS1, FKBP14, FLAD1, FLII, FLNA, FN1, FOXF2, FOXJ2, FOXJ3, FOXM1, FPGT, FRA10AC1, FSTL1, FUNDC2, FXYD6, FYCO1, FYTTD1, FZD3, FZD4, FZD5, GALNT16, GALNT17, GAP43, GATA3, GATAD2A, GATAD2B, GBA3, GBF1, GBP4, GBP5, GCN1, GDF11, GEMIN7, GET3, GFRA1, GIGYF1, GIMAP5, GIMAP6, GINS1, GINS4, GLI2, GLI3, GLMN, GLO1, GLRB, GMIP, GMPPB, GNAO1, GNAZ, GNB4, GNG12, GNL3, GOLGA7, GON7, GPAT4, GPD2, GPN2, GPR35, GPRASP2, GPRC5B, GPSM3, GPX8, GRAMD2B, GRIK3, GSE1, GSKIP, GTF2A2, GTF2H5, GTPBP8, GUCY1A1, H2AZ1, HADHA, HAND1, HAVCR2, HDAC6, HDAC7, HDHD3, HEATR5B, HECTD1, HECTD4, HEG1, HERC1, HERC2, HIF3A, HINT1, HINT2, HIP1R, HLTF, HMBS, HMMR, HNRNPC, HOXA4, HOXB2, HOXD9, HSBP1, HSCB, HSPA2, HSPA5, HSPB8, HTATIP2, HTRA3, HUWE1, HVCN1, ICA1L, IFT22, IFT38, IFT43, IGF1R, IGF2BP2, IGFBP7, IGSF6, IGSF9B, IKZF3, IKZF4, IL10RA, ILF2, INA, INAVA, INPP5D, INSIG1, INSYN1, INTS10, IPO5, IQGAP2, IQSEC1, IRAG1, IRAK1BP1, IRF6, ISCU, ISG15, ISLR, ITGA1, ITGA5, ITGA9, ITGAL, ITGB1, ITGB2, ITIH5, ITPR1, ITPR3, ITPRID1, IYD, JAK3, JAM3, JAZF1, JCAD, JMY, JUP, KANK2, KANSL2, KBTBD3, KCNA1, KCNAB1, KCNH2, KCNJ13, KCNK3, KCNK5, KCNMA1, KCNMB1, KCTD20, KCTD7, KDM5D, KDM8, KIAA1614, KIAA1671, KIAA2013, KIF15, KIF16B, KIF18A, KIF20A, KIF23, KIF24, KIF3C, KIF5A, KIFC1, KIRREL1, KIZ, KLF13, KLF4, KLHDC8B, KLHL22, KLHL7, KLK13, KMT2A, KMT2C, KPNA3, KPNA5, KPNA6, KRR1, KRT20, L1CAM, LAMA2, LAMA4, LAMA5, LAMB2, LAMC1, LAMP1, LAMTOR1, LAMTOR2, LAMTOR4, LAMTOR5, LARP6, LASP1, LAYN, LCK, LCMT1, LCP1, LDB1, LGALS1, LGI3, LGR4, LGTN, LHFPL6, LILRB1, LIMD2, LIMS2, LIX1, LIX1L, LMAN2, LMO3, LMOD1, LOXL2, LOXL4, LPIN2, LPXN, LRBA, LRCH2, LRFN5, LRP6, LRRC19, LRRC4C, LRRC58, LRRC66, LRRN4CL, LSAMP, LSM10, LSM5, LSR, LTA, LTBP3, LUC7L3, LURAP1, LY6H, LYRM4, LYRM9, LZTS2, MAB21L2, MACF1, MAD2L1, MAGEH1, MAGOHB, MALL, MALSU1, MAML1, MANBAL, MAP1A, MAP1B, MAP3K20, MAP4, MAP4K4, MAP6, MAP7D1, MAP9, MAPK3, MAPK8IP1, MARCHF2, MARK2, MARVELD2, MASP1, MAST2, MAT2B, MAVS, MBD5, MBNL2, MBTPS2, MCAM, MCCC2, MCFD2, MCM10, MCM3AP, MCM7, MCTP2, MEA1, MECP2, MED13L, MED14, MED15, MED18, MEIS2, MELK, METAP2, METTL16, METTL24, MFAP4, MFAP5, MFSD11, MGLL, MGP, MGST2, MGST3, MIA2, MICALL1, MICU3, MID2, MINK1, MKI67, MKKS, MKX, MLLT10, MLLT11, MMADHC, MN1, MOB4, MOCS2, MOGAT3, MORC2, MORF4L1, MPDU1, MPDZ, MPND, MPV17, MPZ, MRPL12, MRPL13, MRPL14, MRPL22, MRPL24, MRPL32, MRPL43, MRPL44, MRPL45, MRPL46, MRPL48, MRPL50, MRPL51, MRPL58, MRPS12, MRPS14, MRPS15, MRPS2, MRPS23, MRPS26, MRPS28, MRPS6, MSANTD3, MSRB3, MSTN, MT1E, MT1M, MT1X, MTCL1, MTFR1L, MTLN, MTMR14, MTNAP1, MTR, MTSS2, MYADM, MYBBP1A, MYEF2, MYH11, MYH14, MYL9, MYNN, MYO18A, MYO1A, MYO1E, MYO7B, MYO9A, MYO9B, NAA10, NACA, NAP1L3, NAPRT, NAT10, NBEA, NBN, NCALD, NCAM2, NCAPD3, NCAPG2, NCAPH, NCAPH2, NCKAP5L, NCOR1, NCOR2, NCS1, NDC1, NDC80, NDE1, NDUFA1, NDUFA2, NDUFA5, NDUFA7, NDUFA9, NDUFB1, NDUFB10, NDUFB11, NDUFB6, NDUFB8, NDUFS3, NECAB1, NEFM, NEK2, NEK9, NEURL4, NEXN, NFAT5, NFIX, NFU1, NHERF1, NHSL1, NHSL3, NIBAN1, NIPBL, NIT2, NKAPD1, NKX2-2, NKX2-3, NKX3-2, NLGN2, NLGN3, NME1, NME2, NOC2L, NOL4L, NOLC1, NOP14, NOP2, NOP9, NPAS4, NPR2, NPTXR, NR1H4, NR2C2AP, NR2F6, NR3C2, NRAP, NREP, NRG2, NRP2, NRSN1, NSG2, NTM, NTNG1, NTSR1, NUCKS1, NUCLEOLIN, NUDCD1, NUDCD2, NUDT11, NUMBL, NUP214, NUP35, NXF1, NXN, NXT2, OCIAD1, ODAD2, OGN, OPN3, ORC1, ORMDL2, OSBPL7, OSER1, OST4, OSTC, OSTF1, OTUD7B, P2RY8, PAFAH1B1, PAICS, PAK1IP1, PALLD, PALM, PALM2AKAP2, PAM, PAM16, PAQR5, PARP14, PARVG, PAX5, PBLD, PCDH1, PCDH7, PCDHB4, PCDHGC3, PCED1B, PCMT1, PCNA, PCNP, PCNX3, PCSK6, PCYT1B, PDE2A, PDGFB, PDLIM3, PDLIM7, PDZD2, PDZD4, PDZRN3, PDZRN4, PEA15, PEG3, PELI3, PEX26, PEX3, PFAS, PFDN1, PFDN4, PFDN5, PFKM, PGAM5, PGM5, PHF2, PHF20, PHF5A, PHIP, PHLDB2, PHOX2B, PHRF1, PHYKPL, PIAS3, PIGY, PIK3CB, PIK3CD, PIK3R4, PILRA, PILRB, PIP4P2, PIP5K1C, PIRT, PITPNB, PKD2, PKIA, PKMYT1, PLAC8, PLD1, PLEKHJ1, PLEKHM3, PLK1, PLPP7, PLPPR2, PLS3, PLXNA2, PLXNB2, PMF1, PNMA8B, PNPLA8, POC1A, POGLUT2, POLA2, POLB, POLE2, POLE3, POLI, POLR2H, POM121, POMP, POP4, POP5, POPDC1, POPDC2, POT1, POU2AF1, POU6F1, PPA2, PPM1M, PPP1CA, PPP1R12A, PPP1R12B, PPP1R12C, PPP1R13L, PPP1R14B, PPP1R3C, PPP3CB, PQBP1, PRAC1, PRAP1, PRELID3B, PRELP, PRICKLE2, PRKAB2, PRKCD, PRKCSH, PRKD1, PRKDC, PRMT3, PRNP, PRPF19, PRPF8, PRR12, PRR15, PRRC2C, PRSS12, PSD, PSMA2, PSMA7, PSMB1, PSMB5, PSMB7, PSMC2, PSMC6, PSMD10, PSMD6, PSMD8, PSMD9, PTBP2, PTCHD1, PTGFRN, PTGS1, PTK2B, PTN, PTPN13, PTPN14, PTPN23, PTPN6, PTPRCAP, PTPRF, PTPRM, PTPRN, PTPRZ1, PTRH2, PTS, PUS7, PWP1, PYCARD, PYGM, RAB11FIP1, RAB11FIP2, RAB17, RAB18, RAB25, RAB34, RAB4B, RAB5C, RAB5IF, RAB8A, RABGAP1, RABL6, RAD51AP1, RAI2, RAN, RANBP3, RANGAP1, RAP1A, RAP1B, RAPGEFL1, RAPH1, RASAL3, RASGRP4, RASSF3, RASSF5, RASSF7, RBBP7, RBIS, RBM19, RBM33, RBM47, RBMS3, RBPMS, RBPMS2, RBX1, RCBTB1, RCN2, RDX, RER1, RERE, RERG, RET, RETSAT, REXO1, RGS19, RHBDL2, RHEB, RHOB, RHOJ, RIMKLB, RLBP1, RLIG1, RND2, RNF11, RNF115, RNF13, RNF130, RNF150, RNF169, ROMO1, ROR2, RPA3, RPL11, RPL14, RPL26, RPL27A, RPL3, RPL32, RPL35, RPL36, RPL41, RPL7A, RPLP0, RPN1, RPRD1A, RPRD2, RPS10, RPS11, RPS13, RPS14, RPS16, RPS20, RPS21, RPS24, RPS27A, RPS27L, RPS29, RPS3A, RPS5, RPS6, RPS6KC1, RPS8, RPSA2, RPTOR, RPUSD4, RRBP1, RRM2, RSL24D1, RTKN2, RTL5, RTL8B, RTRAF, RUNX1T1, RUSC2, RUVBL1, RXRA, RYK, RYR2, RYR3, S100A12, S100A16, SACK1G, SAMD4A, SAP18, SASH3, SATB1, SCAF1, SCAF4, SCAMP2, SCAND1, SCG2, SCN7A, SCRN1, SDC1, SDC2, SDC3, SDHAF1, SDHAF2, SDHAF3, SDHD, SDK1, SDSL, SEC11C, SEC16A, SEC22C, SEC24C, SEC31B, SEC62, SELENOF, SELENOM, SELENON, SELENOT, SEMA4C, SEMA4G, SEMA7A, SEPHS2, SEPTIN1, SEPTIN6, SEPTIN7, SERF2, SERPINF1, SERPING1, SESTD1, SETBP1, SETD1A, SF3A1, SF3B2, SF3B5, SFR1, SFT2D1, SGCD, SGCE, SGK2, SGMS1, SGO2, SGPP2, SH3BGRL, SH3RF1, SH3RF2, SHC2, SHE, SHISA4, SHISAL1, SIGIRR, SIK1, SIPA1L3, SIVA1, SKI, SKIDA1, SKP1, SLAIN2, SLAMF7, SLC16A2, SLC22A23, SLC23A1, SLC23A2, SLC25A17, SLC25A39, SLC25A5, SLC26A6, SLC35D1, SLC35F1, SLC35F5, SLC38A12, SLC39A13, SLC39A6, SLC41A1, SLC41A2, SLC51B, SLC67A2, SLC71A1, SLC9B2, SLIT3, SMAD5, SMARCA1, SMARCA4, SMARCC2, SMARCD3, SMC4, SMCR8, SMG6, SMPDL3A, SMPX, SMYD1, SNAP25, SNAP91, SNAPIN, SNCG, SNN, SNPH, SNRNP200, SNRPC, SNRPD2, SNRPE, SNRPF, SNRPN, SNTB2, SNX24, SNX3, SNX6, SON, SORBS1, SORBS2, SORCS1, SORT1, SOWAHB, SOX10, SOX11, SOX12, SOX2, SP2, SPACA9, SPARCL1, SPART, SPEG, SPINT1, SPIRE1, SPOCK1, SPOP, SPRYD3, SPTAN1, SQLE, SRA1, SRCAP, SRFBP1, SRP14, SRP72, SRP9, SRPRB, SRPX, SRRM2, SRSF11, SSC5D, SSNA1, SSPN, SSR2, ST14, STAP2, STAT5B, STIL, STK16, STPG1, STX18, STX2, STXBP2, STXBP4, STYX, SUB1, SULF1, SUMO3, SYDE1, SYNM, SYNPO2, SYT11, SYT4, SZT2, TACC1, TACC3, TAGLN, TAGLN3, TANK, TAOK2, TARBP2, TATDN2, TATDN3, TAX1BP1, TBC1D1, TBC1D22A, TBPL1, TCEAL1, TCEAL3, TCF19, TCF20, TCF7L1, TCTN1, TEAD2, TECPR1, TEDC2, TEK, TEN1, TENT5B, TES, TET3, TEX264, TEX30, TGDS, TGFB1I1, TGFBR1, THAP1, THSD7A, TICAM1, TICRR, TIE1, TIMELESS, TIMM13, TIMM8B, TIMM9, TIMP2, TIMP3, TJAP1, TJP1, TJP3, TK1, TLDC2, TLR10, TM6SF2, TMC8, TMED2, TMEFF1, TMEM102, TMEM106B, TMEM108, TMEM125, TMEM126B, TMEM130, TMEM131, TMEM14B, TMEM14C, TMEM165, TMEM179B, TMEM183A, TMEM218, TMEM230, TMEM236, TMEM237, TMEM35A, TMEM43, TMEM47, TMEM62, TMEM64, TMEM71, TMOD2, TMPRSS2, TMTC2, TNFSF12, TNIP2, TNK1, TNKS, TNRC18, TNRC6C, TNS1, TNS3, TNXB, TOM1, TOMM20, TOMM22, TOMM5, TOMM6, TPD52L1, TPM1, TPM2, TPMT, TPRN, TPX2, TRAF3IP2, TRAPPC10, TRARG1, TRIB2, TRIM14, TRIM41, TROAP, TRPC1, TRPS1, TRRAP, TSHZ1, TSHZ3, TSNAX, TSPAN18, TSPAN2, TSPAN8, TSPYL4, TSPYL5, TST, TTC28, TTC7B, TTF2, TTLL7, TUBB6, TUBG2, TWSG1, TXNDC9, TYROBP, UBA52, UBE2D3, UBE2N, UBE2Q2, UBE2S, UBE2T, UBE4B, UBL5, UBN1, UBQLN2, UBR3, UBR4, UBR5, UCHL1, UCHL3, ULK2, UPF1, UQCC4, UQCR10, UQCR11, UQCRC2, UQCRHL, USH1C, USP24, USP34, USP47, USP7, USP9Y, UTP11, UTP20, UTP23, UTP4, UXT, VAMP4, VARS1, VBP1, VIL1, VILL, VIM, VIPR1, VPS13B, VPS13D, VPS29, VPS53, VSIG2, VXN, WAS, WDFY4, WDHD1, WDR27, WDR35, WDR37, WDR4, WDR62, WDR83OS, WFS1, WNK1, WNT9A, WWP2, XRCC6, YAE1, YAF2, YDJC, YLPM1, ZBTB4, ZBTB47, ZBTB7B, ZC3H13, ZC3H7B, ZCCHC10, ZCCHC14, ZCCHC17, ZCCHC24, ZDHHC12, ZDHHC17, ZDHHC23, ZDHHC3, ZEB1, ZFAND1, ZFAND6, ZFHX4, ZFP1, ZFTA, ZFYVE26, ZFYVE27, ZFYVE28, ZMAT5, ZMYND11, ZNF134, ZNF25, ZNF302, ZNF318, ZNF32, ZNF333, ZNF354A, ZNF37A, ZNF420, ZNF445, ZNF510, ZNF511, ZNF532, ZNF569, ZNF652, ZNF691, ZNF799, ZNF853, ZNHIT1, ZNHIT3, ZSCAN18, ZWINT, ZXDC, ZYX, ZZZ3

Column: 44342_2025_46_MOESM2_ESM.xlsx-Supp_Table2A-Unnamed_5
Genes (1022): AARD, ABCA3, ABCC3, ABHD2, ACACB, ACIN1, ACSBG1, ACSF3, ACTA2, ACTR6, ACVR1, ACVR1B, ADAM33, ADAM8, ADAMTS8, ADAT3, ADCY5, ADCYAP1R1, ADGRA2, AGMO, AGO1, AGPAT3, AGTR1, ALG14, ANGPTL1, ANGPTL2, ANKRD40, ANKRD40CL, ANKRD52, ANKRD6, ANKS1A, ANKS1B, ANTXR1, ANXA1, AOC3, AOPEP, AP1B1, AP1S2, AREL1, ARF5, ARHGAP11A, ARHGAP27, ARHGAP39, ARHGAP6, ARHGAP9, ARHGEF4, ARK2C, ARL14EP, ARL3, ARL6, ARMCX2, ARNT2, ARPC3, AS3MT, ASAP1, ASB5, ASF1A, ATAD2, ATG2A, ATG3, ATOX1, ATP13A1, ATP1A3, ATP1B2, ATP2A2, ATP5F1E, ATP5MC3, ATP5ME, ATP5MG, ATP5PO, ATP6V0A1, ATP6V1G1, ATXN1, ATXN7L3, AUP1, AURKA, AURKAIP1, AXL, B3GALNT1, B3GNT8, B4GALNT1, BABAM1, BAIAP2L2, BBS1, BCHE, BCL2L2, BEX1, BEX3, BIRC2, BIRC5, BIRC6, BMERB1, BNIP3, BOD1L1, BRD1, BRD3OS, BUD23, BUD31, C14orf132, C16orf54, C18orf21, C19orf53, C1QTNF7, C1orf115, C1orf198, C1orf216, C2CD2, CAB39L, CABIN1, CACFD1, CACNA1B, CACNA1C, CACNA2D1, CAD, CADM1, CADM2, CALU, CALY, CAMLG, CAMSAP3, CAND2, CAP2, CARD10, CASP6, CASQ2, CCDC136, CCDC50, CCDC71, CCDC88A, CCDC90B, CCNC, CCNQ, CCSER2, CD164, CD248, CD34, CD72, CD79B, CDC42EP5, CDC45, CDC50B, CDCA8, CDH17, CDK13, CDKN3, CDX2, CEBPA, CELF1, CEND1, CEP20, CEP68, CERCAM, CFAP300, CFAP68, CGGBP1, CGN, CHAF1B, CHCHD1, CHCHD2, CHCHD5, CHD2, CHEK2, CHERP, CHIC2, CHL1, CHN1, CHRDL1, CHST10, CHST3, CIAO2A, CIAO2B, CIBAR1, CIMAP3, CISD2, CITED4, CKAP2L, CLASP2, CLCN6, CLEC16A, CLIC4, CLU, CMIP, CMTM4, CMYA5, CNBP, CNKSR1, CNNM4, CNOT1, CNPY2, CNRIP1, CNTLN, CNTNAP3, COA4, COA6, COA8, COIL, COL21A1, COL6A3, COL8A2, COLGALT2, COMMD2, COMMD3, COMMD5, COMMD6, COMMD9, COP1, COPS8, COPZ1, COX14, COX20, COX5A, COX6A1, COX7A1, CPEB1, CPED1, CPLANE1, CPTP, CRBN, CRIP2, CRTAC1, CRYAB, CSK, CTDP1, CTNNA2, CTNNA3, CTNND1, CTTN, CTXN1, CXCL12, CXCR5, CYB561A3, CYSTM1, DAAM1, DBN1, DCLRE1A, DCTN3, DDIAS, DDR2, DDX42, DDX50, DEPDC1B, DGCR2, DGKG, DHRS11, DHRS7B, DHX16, DICER1, DIP2C, DIPK1C, DIXDC1, DKK2, DLGAP4, DMGDH, DMPK, DNA2, DNAJC9, DOCK5, DOK2, DPH5, DPM3, DPP6, DPY19L4, DPY30, DSC2, DSN1, DTD2, DTL, DTX3, DTX4, DUSP19, DUSP3, DYNC1H1, DYNC2H1, DZIP1, EBAG9, EBF3, EBF4, EDEM2, EEF1E1, EFHD2, EHBP1, EHD2, EIF2AK1, EIF2B3, EIF3A, EIF3H, EIF3J, EIF4G3, EIF5AL1, ELAVL3, ELAVL4, ELF4, ELMO3, ELN, ELOVL1, EMC7, EMILIN1, EMP3, ENAH, ENO2, ENSA, EPAS1, EPHA1, EPHA6, ERCC6L, ERGIC2, ETFRF1, EVC, EXOSC2, EXOSC8, F11R, F8, FADS1, FAM131B, FAM204A, FANCA, FANCI, FAT1, FBLN5, FBN1, FBXL15, FBXL22, FBXO17, FBXO30, FBXO5, FCRL1, FEZ1, FGF7, FGFR3, FIGN, FILIP1, FLII, FLNA, FLNB, FLRT1, FMNL3, FMO2, FNDC5, FNDC9, FNTA, FRG1, FRMD6, FRMPD4, FRY, FSTL1, FTO, FUNDC2, FURIN, FUT6, FYCO1, FZR1, GABBR1, GABRG2, GADD45GIP1, GAK, GALNT16, GALNT18, GARNL3, GAS1, GDPD2, GEMIN6, GGTLC1, GID4, GINS2, GKAP1, GMEB2, GNA12, GNAI2, GNG5, GNPDA2, GON4L, GPATCH8, GPC6, GPR155, GPRASP1, GRAP, GRAP2, GRB10, GRP, GSK3B, GSTO1, GTF3C1, GYPC, HAND2, HAT1, HBS1L, HEATR1, HELLS, HELZ, HIP1, HIVEP1, HJURP, HLF, HMGB1, HNRNPM, HOMER2, HOOK3, HPF1, HROB, HSD11B2, HSD17B6, HSPA12A, HSPB6, HSPB7, HSPG2, HTATIP2, HTRA1, HUWE1, ICE1, ICE2, IFT20, IFT81, IFTAP, IGSF3, IGSF9, IL11RA, IL17RD, IL17RE, IL21R, IL33, INPP5D, INPP5J, INTS1, IQGAP3, ITGA1, ITGA3, ITGA7, ITGAL, ITPKA, JAK1, JAKMIP3, JAM3, JMY, KALRN, KANSL1L, KATNIP, KBTBD3, KCND2, KCNH2, KCNIP3, KCNMA1, KCNMB2, KCNMB4, KCNQ4, KCTD15, KDM2A, KDM3B, KIAA1586, KIDINS220, KIF18B, KIF2C, KIZ, KLF16, KLF7, KLHDC8B, KLHL21, KLHL23, KLHL29, KLK13, KMT2C, KPNA2, KY, LAMB3, LAMTOR4, LANCL1, LAPTM5, LAT, LCA5, LCP1, LDB3, LEPR, LIMCH1, LIMS2, LIX1L, LMNB1, LONRF2, LPXN, LRCH2, LRP5, LRRC3, LRRC40, LRRC75A, LRSAM1, LSM4, LSM7, LSP1, LTAP1, LUM, LYNX1, LYRM4, LZTS2, MAB21L1, MAB21L2, MADD, MAGT1, MAMLD1, MAMSTR, MANBAL, MAP1B, MAP4K1, MAP7D1, MAP7D3, MAPK10, MAPK4, MAPT, MARF1, MAST2, MBNL1, MBNL2, MCM10, MDH1, MDP1, MED1, MED28, MEI1, MEIS2, METAP2, METTL8, MEX3B, MFF, MICAL1, MICOS10, MICOS13, MISO1, MITF, MIX23, MLLT11, MOB3B, MOGAT2, MORF4L2, MOXD1, MPG, MPPED2, MRC2, MRPL1, MRPL15, MRPL16, MRPL17, MRPL20, MRPL23, MRPL36, MRPL44, MRPL49, MRPS10, MRPS11, MRPS33, MRTO4, MS4A4A, MSRB3, MSTN, MT1H, MTMR11, MTOR, MTUS2, MVP, MYCT1, MYH10, MYNN, MYOCD, MYOM1, MZT1, NAAA, NACC1, NAE1, NAP1L3, NAV2, NAXE, NCDN, NCOA6, NCSTN, NDOR1, NDRG4, NDST1, NDUFA1, NDUFA9, NDUFB5, NDUFC2, NEFH, NEIL3, NEK1, NEK10, NENF, NF2, NFATC4, NFIC, NFYB, NGFR, NIBAN2, NID1, NIPAL4, NIPBL, NLGN3, NLGN4Y, NMD3, NNAT, NOTCH3, NOTCH4, NOVA1, NPHP1, NPM3, NPR1, NPTX1, NR2F2, NRBF2, NRK, NSMCE2, NT5C, NT5DC3, NT5M, NTN1, NUCKS1, NUDT22, NUP54, NUSAP1, NXN, NXPH3, OAZ2, OCIAD2, ODF2, OIP5, ORC5, OS9, OSBP, OSBPL2, P2RY8, PAIP2, PAK4, PALD1, PALLD, PAQR8, PARP9, PBX1, PCDH10, PCDHB10, PCDHGB7, PCLAF, PCNP, PCNX1, PCNX3, PCP4L1, PDCD10, PDCD2, PDCD5, PDGFRB, PDGFRL, PDLIM3, PDLIM7, PDZD4, PDZRN4, PEAK1, PELI3, PEX13, PGAP6, PGK1, PHB1, PHB2, PHKG1, PHLDA3, PHLPP2, PHOX2A, PHOX2B, PHRF1, PIGF, PIGO, PIK3C2A, PIP4P2, PIP5K1B, PIP5K1C, PIRT, PITX2, PJA1, PKD2, PKN1, PKP3, PLAAT5, PLD6, PLEKHA7, PLEKHH1, PLEKHJ1, PLGRKT, PLS3, PLSCR3, PNCK, PNO1, POLB, POLG, POLR1A, POLR1C, POLR2A, POLR2F, POLRMT, POM121C, POPDC1, POU2F3, PPIL1, PPM1F, PPP1CA, PPP1R12B, PRADC1, PRDM5, PRDM8, PRDX3, PRELID2, PRICKLE2, PRKAA2, PRKD2, PRKG1, PRNP, PRPH, PRR13, PRRT1, PSD, PSMA3, PSMB10, PSMD14, PSMG3, PTAFR, PTGER3, PTK2B, PTK6, PTPRC, PTPRF, PTPRN, PUM1, PYGM, PYGO1, RAB11FIP1, RAB11FIP2, RAB12, RAB19, RAB1A, RAB20, RAB23, RAB9B, RABEPK, RABGAP1, RAC2, RACK1, RAD1, RAI1, RAPGEF1, RASGEF1C, RASGRP1, RASSF8, RAVER1, RBFOX3, RBM20, RBMS1, RBPMS, RBX1, RECQL, REEP6, REXO2, RFK, RFX1, RGS19, RGS2, RGS5, RIF1, RLBP1, RNF103, RNF13, RNF139, RNF181, RNF7, ROBO1, ROR1, RPF1, RPL10, RPL10A, RPL12, RPL13A, RPL17, RPL18, RPL18A, RPL3, RPL37A, RPLP1, RPN2, RPP25L, RPS16, RPS19, RPS24, RPS29, RPS4Y1, RPS6KA1, RPS6KA2, RPS9, RPSA, RRAS, RRP12, RSL24D1, RUNDC1, RUNDC3A, RUNX3, RWDD2A, RYR3, SCAF1, SCN7A, SCOC, SDCBP2, SDHAF4, SDHB, SEC22A, SEC22C, SELENOT, SEMA3A, SEMA4C, SEMA4D, SEMA6A, SERF2, SETD1A, SETD7, SETX, SFXN1, SGO2, SHCBP1, SHD, SIPA1L3, SIRT7, SIT1, SKA1, SKA3, SKP1, SLC10A4, SLC12A4, SLC17A4, SLC22A23, SLC22A5, SLC23A2, SLC24A3, SLC25A17, SLC25A39, SLC25A4, SLC25A46, SLC25A5, SLC25A6, SLC26A3, SLC29A1, SLC35A3, SLC35A4, SLC35G2, SLC39A6, SLC41A2, SLC51A, SLC6A4, SLC9A2, SLIT2, SMARCA1, SMARCD3, SMG6, SMIM11, SMIM7, SMIM8, SNCA, SNX29, SON, SORBS1, SOWAHB, SPAG5, SPEN, SPI1, SPINT1, SPINT2, SRF, SRP14, SRPK3, SRPX, SSBP2, SSR2, ST6GALNAC5, STAC, STAP1, STON1, STX1B, STXBP2, STXBP5L, SUCLG1, SUGP2, SUMO1, SUSD4, SUSD6, SVBP, SVIP, SYNGR1, SYT4, SYT5, TACC1, TAF4, TAF7, TAF9, TAGLN, TALDO1, TAP1, TBKBP1, TCEA2, TCEAL2, TCEAL4, TCEAL5, TCF7L1, TEAD1, TEFM, TFAM, TGFB1I1, TGFBR3, THBS2, THBS3, THBS4, THEMIS, THOC7, TIMM13, TIMP2, TIPRL, TJP2, TLCD1, TLR10, TMEM123, TMEM126B, TMEM147, TMEM14A, TMEM14B, TMEM170B, TMEM201, TMEM245, TMEM258, TMEM263, TMEM42, TMIGD1, TMOD2, TMPRSS4, TMSB4Y, TMTC1, TMX4, TNC, TNK1, TNRC6A, TNS1, TPM1, TRAF3IP3, TRAPPC2L, TRAPPC3, TRIAP1, TRIP13, TRNP1, TRPC1, TRPM4, TSHZ3, TSLIG2, TSPAN1, TSPAN18, TTC5, TTYH1, TUBD1, TUBG2, TXNDC12, TXNL1, UBAC1, UBAC2, UBASH3A, UBE2D4, UBE2E2, UBE2L6, UBE2N, UBE2W, UBE4B, UBN1, UBR4, UFC1, UFD1, UFM1, UGT8, ULK2, ULK3, UQCR10, UQCRB, UQCRQ, USP22, USP43, UTP18, UTY, VARS1, VCAN, VDAC3, VEZF1, VPS13C, VPS29, VRK1, VWF, WAS, WDFY3, WDR70, WDR77, WNT16, WWC2, WWTR1, YAF2, YPEL5, ZAP70, ZBED4, ZBTB26, ZBTB47, ZBTB7C, ZDBF2, ZDHHC15, ZDHHC22, ZEB1, ZFAND2B, ZKSCAN2, ZNF106, ZNF142, ZNF154, ZNF362, ZNF410, ZNF423, ZNF521, ZNF532, ZNF561, ZNF626, ZNF853, ZNHIT1, ZRANB1, ZYX

Column: 44342_2025_46_MOESM2_ESM.xlsx-Supp_Table2A-Unnamed_6
Genes (598): ABCF3, ABI3BP, ABRAXAS1, ACSBG1, ACSS2, ACTN1, ADAMTSL3, ADGRL2, AKAP6, ALMS1, ANO10, ANO6, APBB1IP, APOBR, ARHGAP10, ARHGAP23, ARHGAP39, ARHGEF10, ARHGEF26, ARL4D, ARMC1, ARMC10, ARPP19, ASL, ASPN, ATL2, ATN1, ATP1A2, ATP5MJ, ATP5PD, ATRAID, BBS4, BBS5, BCHE, BEND5, BLTP2, BNIP1, BPTF, BRD10, BRSK1, BTC, C14orf119, C22orf23, C22orf39, C3orf18, C6orf136, C8orf76, CAB39L, CACNA1C, CADM4, CALHM5, CAPN1, CAVIN1, CC2D2A, CCBE1, CCDC102A, CCDC126, CCDC50, CD99L2, CDC42, CDCP1, CDH19, CDIN1, CDK12, CDKL3, CENPM, CEP350, CFAP97, CHCHD5, CHD5, CHRM2, CHST3, CILP, CLDND1, CLMP, CLNS1A, CMC2, CNR2, CNTN1, CNTN2, CNTNAP1, COL16A1, COL21A1, COL28A1, COMMD4, COPS4, CORO7, COX6B1, COX7A2L, COX7C, COXFA4L3, CRACD, CSPG4, CSRP1, CYB5R4, DACT3, DAG1, DAPK2, DCLK1, DCTN6, DDR1, DENND2B, DGUOK, DLG5, DMAC1, DNAJC13, DNAJC18, DNAJC19, DNER, DOCK11, DOCK3, DOK4, DSTN, DSTYK, DTNA, DUSP22, EEF1A1, EEF1A2, EFS, EIF4E2, ELF2, ELF4, EMC1, EMC3, EMILIN1, ENKD1, ENOX1, EPHB1, EPM2A, ETNK2, EXTL3, FA2H, FAM110B, FAM193B, FAM20B, FASTKD2, FAU, FAXC, FAXDC2, FCRL4, FEN1, FGF12, FIBIN, FLNA, FLNB, FLNC, FNBP1, FNDC1, FOXP2, FRMD8, FSTL1, FZD4, GALNT17, GAS7, GATAD2A, GDF5, GGT6, GIGYF2, GINS4, GJB1, GJC1, GJC2, GLRX3, GLT8D2, GNB5, GNG2, GPC6, GPN1, GPN3, GPR132, GPR156, GPR18, GPR26, GPRASP1, GPRASP2, GPRASP3, GPX1, GRAMD4, GRB10, GRIK5, GSTK1, GTF2B, GTF3A, GTPBP1, HASPIN, HAUS1, HDHD3, HECA, HECTD3, HGS, HIKESHI, HINT1, HINT2, HIPK2, HLF, HLX, HOMER2, HSPB2, HTT, HYCC1, IAH1, IER3IP1, IFT20, IGFBP5, IL17RA, ILDR2, INAVA, INPP5D, INTS1, IQGAP3, ISCA1, ITGA3, ITGB1BP1, ITGB1BP2, ITGB3, ITPKB, JAKMIP3, JAM2, JAZF1, KANK1, KAT6A, KAT6B, KATNAL1, KBTBD3, KCNAB1, KCNB1, KCTD6, KCTD7, KDM2A, KHNYN, KIF2C, KIF3B, KIF7, KLC1, KLF11, KLHDC8B, KLHL20, KLHL21, KLHL42, KPNA6, LAD1, LAMA5, LAMB1, LAMP1, LAMTOR4, LARP4B, LAT2, LDB3, LHFPL6, LIMS2, LMO3, LMTK2, LRCH1, LRP1, LRP5, LRRC49, LSM1, LSM3, LTB, LYPLAL1, LYRM1, LZTFL1, LZTS2, MAEL, MAGED4, MAGEE1, MAGOHB, MAL, MAP1S, MAP2, MAP4K1, MAP6, MAP7D3, MAPK13, MARVELD2, MBLAC2, MCAM, MCC, MDN1, MED19, MED4, MEIS1, METTL5, MLST8, MPST, MRAS, MRPL15, MRPL18, MRPL40, MRPL42, MRPS22, MRPS35, MSANTD4, MSN, MTFR2, MTMR11, MTMR12, MTR, MTX3, MXRA7, MXRA8, MYO1G, MYO6, NAA38, NACAD, NACC2, NADK, NAP1L5, NAT14, NBEA, NCAM2, NCAPG, NDRG4, NDUFA8, NDUFAF2, NDUFAF5, NDUFB2, NDUFB3, NDUFC1, NEK9, NEXN, NFIA, NGEF, NIBAN3, NIPBL, NIPSNAP2, NKD1, NLRC3, NNAT, NOS1, NPAS3, NPM1, NPM3, NPRL2, NPTX1, NR1I2, NR5A2, NRN1, NRXN2, NT5C3B, NTM, NUBP2, NUDCD2, NUDT10, NUDT11, NUDT16L1, NUDT22, NUF2, NUMBL, NUP214, NUTF2, OAZ1, OLFM3, OLFML3, ORC4, ORC6, OTUD5, OVCA2, P2RX4, PACSIN3, PBX3, PCDH10, PCDH9, PCDHGA11, PCDHGA6, PCID2, PCM1, PCNT, PCP4, PDCD6IP, PDE6D, PDE8A, PDGFRL, PDPK1, PDZRN4, PEG10, PFN2, PGBD1, PGM5, PHF8, PI4KA, PIGC, PIK3R4, PIM2, PITPNB, PITPNM1, PLA2G4A, PLA2G5, PLCB1, PLCD4, PLCL2, PLEKHG2, PLEKHJ1, PLPP2, PLXNB3, PNMA2, POC1B, POLR2J, POR, POT1, PPFIBP1, PPFIBP2, PPIA, PPP1R12A, PPP1R12C, PPP1R3C, PPP1R3F, PPP2R1B, PPP2R2B, PRAF2, PRELP, PRKAR1A, PRKD2, PRKRA, PRMT1, PRNP, PRSS3, PSMA4, PSMA6, PSMB3, PSMD14, PSMD7, PTGIS, PTMS, PTPN11, PTPN2, PTPN23, PTPRJ, PXN, PYM1, QKI, RAB33B, RAB36, RABEP2, RASSF8, RBM18, RBMS1, RCN2, REEP1, RETSAT, REV3L, RIC3, RIOK2, RIOK3, RNF123, RNF180, RNF38, RNF41, ROR2, RPL10A, RPL18A, RPL26L1, RPL30, RPL31, RPL36, RPL38, RPS14, RPS25, RSPO3, RTL5, RTN1, RWDD2B, S1PR4, SACS, SAE1, SAMD4A, SAP130, SASH3, SATB1, SBF1, SCARA3, SCHIP1, SCRN1, SDF2, SDF4, SDHAF2, SDHAF3, SEC11A, SEC62, SELENOS, SEMA3E, SEPTIN5, SEPTIN7, SERF2, SH2D6, SHISA4, SIRPG, SKIC2, SKIC8, SLC12A4, SLC12A7, SLC24A3, SLC29A1, SLC2A4, SLC45A1, SLC5A7, SLC6A15, SLIT2, SLMAP, SMG7, SNRPB, SNRPB2, SNRPN, SNX20, SNX3, SNX30, SORCS1, SP140, SPI1, SPN, SPPL2A, SRP19, ST8SIA1, STARD3NL, STC2, STK33, STUM, SUPT4H1, SUPT5H, SYN2, SYT1, SYT11, TAC1, TACR2, TAF1C, TAF9, TANC1, TBCA, TCEAL6, TCOF1, TECPR2, TFDP1, THAP12, TIMM8B, TIMM9, TIMMDC1, TM2D1, TMA7, TMC8, TMED2, TMEFF1, TMEM170A, TMEM184A, TMEM208, TMEM240, TMEM35A, TMEM54, TMEM82, TMEM87B, TMEM9, TMEM9B, TOP2A, TOR2A, TPR, TRAF3IP2, TRAM1L1, TRPC1, TSEN15, TSFM, TSG101, TSLIG3C, TSPYL4, TTC1, TTC8, TTK, TUSC2, UBA3, UBAP2, UBE2C, UBE2T, UQCRFS1, USP15, USP9Y, UST, UXT, VARS1, VCF2, VDAC3, VEGFB, VEZF1, VPS37A, VTA1, WASF3, WBP1, WFDC1, YPEL5, ZBTB7A, ZCCHC9, ZDHHC15, ZFY, ZGPAT, ZMIZ1, ZNF22, ZNF512B, ZNF649, ZNF831, ZSCAN26, ZXDC

Column: 44342_2025_46_MOESM2_ESM.xlsx-Supp_Table2A-Unnamed_7
Genes (384): AIMP1, ALPK3, ANKS1B, ATP5MK, BLTP1, BOC, CA11, CAB39L, CAMK2A, CARMIL2, CAVIN1, CBY1, CCDC80, CCDC91, CCNC, CD109, CDHR5, CELF4, CEP112, CFAP36, CHD7, CHRM2, CKLF, CMYA5, CNGA3, CNTN2, COX16, CPXM2, CRISPLD1, CSPG4, CTF1, CTIF, CTXN1, DDR2, DGCR2, DISP1, DLG4, DNAJC19, DNM2, DOK3, DPYSL5, DYSF, EBF4, ECM2, EDC4, EDN3, EEF1A2, EFEMP2, EML1, EPHA6, EPN2, EPS8L3, EXO1, FAIM2, FAM120C, FAM229B, FAM78A, FBLN2, FBXO9, FCMR, FCRL3, FGF1, FKBP7, FLRT1, FOXF1, GAK, GKAP1, GLT8D2, GPA33, GPALPP1, GPR155, GPT, GRP, HABP4, HIPK2, ICA1L, IFT46, IGFBP7, IGSF11, INSR, ITGA5, ITGB1BP1, ITPR1, KATNAL1, KCTD8, KDM4B, KLHL22, KLHL5, KPNA5, LAMA5, LAMB2, LAMTOR5, LAPTM4A, LCA5, LDLRAD2, LDOC1, LIMCH1, LONRF2, LUZP1, LYPLA1, MACF1, MAGED2, MAMDC2, MAP3K20, MAP3K3, MAP6, MATCAP2, MCM4, MED1, MED12, MED21, MEF2A, MEIS2, MELK, MEMO1, METTL5, MFAP4, MGLL, MGRN1, MICAL2, MID2, MMP16, MORF4L1, MPZ, MRPL33, MRPL34, MRPL41, MRPL43, MRPL52, MRPS14, MRPS16, MST1R, MTCL2, MTMR9, MTURN, MVP, MXRA7, MYBL2, MYOCD, MYOM1, NACAD, NAT14, NAV2, NCOR2, NDE1, NDUFA12, NDUFAB1, NDUFB10, NDUFB4, NEFH, NEGR1, NEK7, NIPBL, NKAPD1, NKAPL, NLGN1, NLGN2, NMNAT2, NPTXR, NR2C2, NR2F2, NSD1, NSL1, NSMCE3, NTNG1, NUSAP1, NXPH3, OBSL1, OLFML2A, OTUB1, OVOL1, PAFAH2, PAM16, PAPSS2, PARD6G, PARK7, PCDHB12, PCDHGB3, PCDHGC3, PCGF6, PDCD11, PDE2A, PDLIM3, PDZD11, PDZD2, PDZRN3, PEX19, PFKL, PGR, PHF10, PHF5A, PI4KA, PIK3C2B, PIK3R4, PIP4K2B, PIPOX, PKD2, PLEKHA7, PLEKHM1, PLEKHO1, PLN, POGZ, POLR2I, PPP1R12A, PPP1R12B, PPP1R1A, PPP1R3C, PPP2R2C, PRDM6, PRIMA1, PRKAR1A, PRKCD, PRR5, PSMA5, PSMA7, PTCHD1, PTGS1, PTPMT1, PTPRCAP, PTPRH, PVRIG, PYGM, RAB32, RAB40C, RAB9B, RAI2, RANBP1, RANBP2, RASSF5, RBMS3, RBPMS2, RBSN, RCHY1, RCN2, RDX, REEP2, REV3L, RGS19, RGS4, RHOJ, RHOT1, RILPL1, RNF150, RNFT1, ROR2, RPL24, RPL38, RPL41, RPL6, RPS11, RPS12, RPS14, RPS15, RPS5, RPSA2, RTN1, RUBCN, SACK1H, SACS, SALL2, SART1, SAXO6, SCD5, SCNM1, SCRG1, SCRIB, SDK1, SEC61B, SELENOK, SEMA3A, SF3B6, SGCB, SGO1, SGTB, SHISA4, SHISAL1, SKIC8, SLC22A5, SLC25A12, SLC4A3, SLC8A1, SLC9B2, SMARCA2, SMARCE1, SNRNP40, SNX17, SOX11, SPACA6, SPARC, SPIRE1, SPTBN1, SRCAP, SREK1IP1, SSBP1, SSC5D, ST3GAL3, ST8SIA1, STK16, STMN4, STON1, SUB1, SULF1, SULT1A2, SUSD4, SUSD6, SV2B, SYNGR1, SYNGR3, TACC3, TAOK2, TATDN1, TBC1D10C, TBC1D19, TCEAL7, TCL1A, TEAD3, TENM2, TGFB2, TGFBR2, THBS2, THOC7, THYN1, TIMM50, TINF2, TMBIM4, TMCC2, TMEM109, TMEM125, TMEM14A, TMEM14B, TMEM164, TMEM18, TMEM200B, TMEM218, TMEM35A, TMEM59, TMEM63B, TMUB1, TMX3, TOP2B, TPM3, TPST1, TPX2, TRAF4, TRIM36, TRIM41, TRPM4, TSEN54, TSHZ2, TSNAX, TSPAN31, TSPYL5, TTC8, TTL, TUBA1A, TUBB2B, TUBGCP6, TXN2, UBE2QL1, UFC1, UROD, USP11, USP22, USP24, UST, VIL1, VIPR2, WASF1, WBP4, WWTR1, XPA, XPO5, YBX1, YWHAE, ZAP70, ZDHHC22, ZFP1, ZFP2, ZMAT1, ZNF461, ZNF592, ZNF618, ZNF638, ZNHIT3
